Paper: PMC13736966
Gene lists read by software from the paper's tables and supplementary files (Rummagene). Names were converted to human gene symbols, whatever the organism studied; row order is not kept.

Column: 41698_2026_1603_MOESM1_ESM.pdf-1-Unnamed_0
Genes (7): PMAIP1, TLE2, CTNND2, TP53, AMER2, CDK6, MDM2
